Gene lists read by software from the paper's tables and supplementary files (Rummagene). Names were converted to human gene symbols, whatever the organism studied; row order is not kept.

Genes (6): TNC COL2A1 COL1A1 SOX9 GJA1 RPL13A
Column: materials-13-02247.nxml--Genes
Caption: (TNC), and collagen type I (COL1A1). RPL13a was used as the housekeeping gene (HKG) (**Table 1**)  Custom made primersCX43COL2A1SOX9COL1A1TNCRPL13A

Paper: PMC7287591
